Gene lists read by software from the paper's tables and supplementary files (Rummagene). Names were converted to human gene symbols, whatever the organism studied; row order is not kept.

Genes (1199): CUL4A, UFD1, PEA15, SCP2, NUCKS1, GOLT1B, PRG4, AIMP1, COG5, RCC1, MPRIP, UBR4, NAA25, MYEF2, CDC42, DHX30, RCN2, OGA, MT-CO2, CKAP4, CNN3, ATP5ME, DDX6, NAGK, IST1, SCLY, ERCC1, ABCF3, RTN3, ATP5PF, ACTB, VPS45, PXDN, VPS4B, RIN1, VAMP3, IDH3A, IMPA1, CUX1, SRP68, CUL5, RAB14, MYOF, FOXD3, POLR2C, SLIT3, HADHB, ABCF1, COMT, MTDH, APOOL, RBBP4, ACSF2, TOMM40, IKBKB, APBB2, EXOC3, STOM, FNTA, UBE4B, HMGB2, GANAB, YBX3, EXOC1, TUFM, FEN1, PYCR2, PSIP1, OSGEP, GIGYF2, AP2S1, AP1B1, MTAP, PREB, ADD1, CSNK2B, VAMP2, HDAC2, SNX3, EXOC4, AKT2, EWSR1, SPART, FIS1, UBA6, CNTF, MATN2, DNM1L, PPT1, MYL9, ERP29, EEF1G, ACOX1, PALM2AKAP2, EHD4, CASP8, PSMD5, NCBP1, PURA, RAB6A, RAC1, SAE1, EEF1D, COPG1, PHPT1, MT-CYB, IFT22, COG2, DDX42, DOCK7, FASTKD4, SEC63, KIFAP3, RFK, IDE, ADPRH, CTBP1, CPNE1, ARL3, MYL6, ECH1, SET, NT5C, BPNT1, DNM2, IFT20, NF1, FKBP9, CIRBP, MCM4, SLC25A10, XPO5, FDPS, CD151, ARCN1, SRP14, MIF, COPZ1, SYNPO, BCAP31, CLIP1, GALK2, AIP, NGLY1, AP3B1, POLR2A, CKAP5, EIF1, EIF3F, GPNMB, RP2, PPP1R12A, GAA, MYH10, NUDT21, PDIA4, TOP1, PLCD1, RRAGA, POLR2I, UBE2K, GNS, AMFR, KLHL9, TSEN34, SNX16, GSTM5, COPA, GOPC, ZZEF1, COPS4, GSTK1, UGDH, STAM, CBX3, KAT7, LBH, ELOB, DDB1, NEDD4, CD44, TBCC, CNPY3, PTBP1, CBX1, PLOD3, TWF2, CAPZB, ACBD3, PTH2, RPN2, EVC, HDHD2, ALYREF, RAB21, TSNAX, QKI, WDR1, DPM1, PGAM1, PPID, ACOX3, IPO9, H2AZ2, HMGN2, HMGA2, HINT1, CUL7, NAA15, MYG1, AP2A2, PPM1G, PDE1B, MYH9, NAA38, MYO1B, IPO7, RAN, HOOK3, ATXN2, MLEC, NEFL, SNX9, RBM19, GIT1, SACM1L, CUL3, PPIB, HNRNPL, KTN1, NEDD8, COPB2, RBP2, EIF3I, NAMPT, TSR1, ERO1A, PEPD, RAB5C, STAM2, ACOT9, SFPQ, RBBP5, ARL1, APOBEC3H, SMU1, DYSF, WDR18, ATP5MK, CYB5B, CALU, ERMP1, ABCF2, TRIM28, ACTN4, L1CAM, ARPC3, NSUN2, NCAM1, PSME4, RMDN3, SRXN1, SPON1, TLN1, PAIP2, GSK3B, RAB34, ESYT1, UBXN1, TRIM3, ANXA1, FAF1, PLS3, CDC37, PGK1, EEF1B2, IVD, SKAP2, SRPRA, RCC2, EHMT2, EDC4, MTPN, RO60, HNRNPD, PFDN5, TIMM44, DUS3L, CHMP3, SYVN1, SPTBN1, CDIPT, ACADL, CHMP5, LMAN2, HMOX2, PHB2, SART3, ARL8B, TWF1, TMED1, EFHD2, CSTF3, PSMD6, GNL3, LEMD2, SF3B4, LSM7, IRGM, PHGDH, TPM3, CCS, GSTM2, MTOR, ACAD9, RAB18, HSBP1, FLNA, FLII, ELP3, WASL, DDX1, PAK2, COPS6, BAG3, ASAH1, RBM8A, COG1, ARL2, PIN1, FLOT1, DMPK, ATP5PD, PSMD9, PA2G4, EIF3M, LSM2, APEX1, COG3, FAS, RHOA, VTA1, ODR4, PPIC, FTO, GBP2, ANXA2, SSRP1, NUCB2, MOCOS, NUP93, MGST1, HMOX1, SORBS3, SLC30A6, AKAP8, TMX3, BZW1, GNAI3, SF3A3, PPP6R3, TNPO1, SPAG9, SNRPD3, GPRASP1, NFIA, RINT1, XRCC5, TOR1B, ZNFX1, RNF20, WIPI2, MCTS1, PSMD3, S100A6, RIGI, STIP1, HUWE1, DCTN3, COTL1, ANXA7, NFYC, NPC1, GGA1, MFF, BRK1, EIF3H, NASP, LGMN, RRM1, ARRB1, RBM27, TNPO3, TPM4, ITM2B, HSPB8, FLOT2, KIF3A, DDAH2, RTCA, HEXB, GOSR2, COX5A, SRSF4, GHDC, ELAVL1, PELP1, RAP1B, AP2M1, FLNB, CSRP1, SF3A1, MYH14, PRUNE1, PRDX5, DENR, ARF6, SRP54, NXF1, GATD1, GSTZ1, PRPF31, GAS7, LPAR1, NME2, DDX39B, SAMM50, WASF2, CYCS, TXNRD1, UQCR10, CLIC1, SNX6, MYO7A, DNPEP, EPDR1, STT3A, ALDOA, ZW10, ANXA3, GNAQ, SND1, OXSR1, ELOC, FMNL3, SYNC, IRF3, RCN1, H2AX, STAT3, TPM1, PPP1CB, NONO, ACOT2, PMPCB, MBNL2, COPE, BOLA2, LDHB, CAB39, ROCK2, DDX24, EIF3A, PGP, RAB31, HNRNPU, HSD17B10, IPO5, HNRNPF, SF3B1, BAG5, HNRNPM, JAK1, NUCB1, SUN2, NUTF2, TMED9, DDX5, ACSL4, MEPCE, PKN2, DCTN1, CNIH4, PRDX1, ARPC5, MRE11, KIF5B, TPD52L2, U2AF2, HIBCH, HACL2, GALK1, RBMX, ALDH2, PYGB, LAMTOR5, THOC2, TMED2, XRCC1, RAB1B, NUP85, ABCE1, STX12, SRSF2, TENM3, SKP1, USE1, SRRM1, SMAD4, INPPL1, GFAP, OSTF1, NMT1, CNPY2, COASY, LASP1, EMC2, NAXD, CDC23, PAFAH1B1, ILKAP, STAT2, RHEB, MXRA7, RCN3, SCFD1, ADK, SUN1, EIF3C, CNDP2, DDX17, TKT, NPM1, DEK, RRAS2, U2AF1, CSN2, TOM1, VLDLR, PTK2, ALG1, IGF2R, YKT6, CRKL, BIN1, GLYR1, ARL6IP5, TMED5, SF3A2, TES, GRSF1, CDS2, MCM6, ACAA1, SRSF1, CBX5, XPO1, STS, PTMS, EIF3B, PIGK, SAR1A, PMM1, TMCO1, AP2A1, PTBP2, CPNE3, DDX3Y, RBM17, PARP1, HMGN1, CDK5, DBNL, UBE2N, COX5B, PDCL3, XPO6, HM13, ACTC1, GNA13, NISCH, NDRG2, VPS11, CDC42BPA, VPS53, DDX46, TOR1A, UQCRC1, G3BP2, AGPS, IKBIP, TPRKB, ITPR3, PRDX2, CRYAB, LRCH3, LSG1, RENBP, MAP1B, CENPU, IVNS1ABP, HNRNPC, COG8, HEXA, ALDH18A1, C1QBP, PGM2, ANXA5, HDGF, RBM28, YAP1, SCFD2, PPIA, LMNB1, UPF1, SCRIB, PTMA, DRG2, PUF60, COPG2, NPLOC4, PTBP3, TMOD1, FMR1, COPS7A, SURF4, FKBP2, JPT1, FADS1, BTF3, DHRS1, ALG2, SCRN3, RPL14, PSMD4, CSK, BUB3, VPS4A, KIF3B, HGS, CAPG, P3H4, ELP1, ILF2, HK1, ARMC6, PPME1, RHOT1, WDR45B, VAT1L, EIF3L, NUB1, RAD21, TRIP10, SNX17, PEX14, OAT, CMC2, PHB1, EIF3D, VDAC3, GTF2I, MTA2, CHERP, RALB, ZWINT, MACF1, CPSF6, CNBP, VAPB, BTBD1, LRP1, PDE12, UBA5, STAG2, RAD50, RIPK1, NPM3, LUC7L, MTX2, XRCC6, ATXN10, SAAL1, SCRN1, GFPT1, PRRC1, PSMD8, SKIC8, DAD1, ABCD3, TBCB, KIF1A, MATR3, EHD1, MYO5B, AGO2, PEX19, NOP56, CLPX, OSTC, GPC1, PPIG, SNW1, NCOR1, HMGCL, AACS, P4HA2, LZIC, IGBP1, COX7C, UBE2I, RAB5A, SYK, FUS, XIRP1, GALM, CISD1, TSFM, CDK9, BAX, ARF1, RAB1A, COPS8, MYO5A, PLEC, AP3M1, EXTL3, TIMP3, WDR45, NCDN, QDPR, VDAC2, VAT1, ABCD2, FADS2, MCM3, EEFSEC, ASNS, TPP2, GLTP, PRRC2A, SEC13, MVP, PSME3, HADHA, MECP2, PRPS2, NEK7, MTCH2, RAB7A, PPP1CA, HMGA1, CPNE2, INSC, SNRPD2, PSPC1, HTT, PSMD1, ANXA11, MYO1C, TMED3, NUP58, DCPS, FBXO7, G6PD, STX16, CADM1, SOAT1, RRBP1, CYB5A, DHX15, PRDX6, CUL2, ACADM, LMAN1, MET, BNIP2, CAND1, ATOX1, UCHL3, UBE3C, P4HB, SNRPD1, ACAT1, CERS2, EIF1B, ACOT7, CSN3, CNPY4, DAG1, SETD3, SON, TXNL1, ETFA, B3GALT4, TNIK, RHOC, DDOST, ADH7, BCAT2, DCTN2, STK24, PPP4C, SAP18, TPT1, VAPA, U2SURP, HMGB1, SF3B3, MANBA, TYRP1, ASCC2, IPO13, HBS1L, PTGES2, DNPH1, EEF1A1, XRN2, SCRN2, STX5, DDX18, CDC5L, S100B, CD81, CAP1, OTUB1, EPN1, MSI2, SGPL1, CD2AP, ADAR, APMAP, MAP1S, MAP4, MCM2, BANF1, PRDX3, ATP6V1D, GAMT, AHSA1, GLRX3, SRSF7, LETM1, PRMT1, IWS1, SIPA1, BAG1, RGS11, TOMM20, ADRM1, DPP3, NOP58, ILF3, PCBP2, SRRT, RBM3, SDF2, IFRD1, IMMT, GPD1L, PEBP1, STMN1, CLINT1, IDH3G, CCT6A, SFXN3, RSU1, SNX2, TCEA1, NOL3, PDXK, NCLN, PDIA6, UQCRC2, GPC6, ARF4, ACTG1, RRAGC, CHD4, PCNP, AEBP1, RIC8A, RFC2, GPN1, CMC1, NUDT4, SPHK1, PPP4R1, CDK4, LHPP, DLD, TPP1, TRA2B, NUDC, ARPC2, ELMO2, SPECC1, ATP6V0C, SARNP, COPB1, AP3D1, SNX5, DKC1, TBCD, LDHA, BAG6, RAB10, POLR2D, PHF6, TPD52, CD109, AXL, IKBKG, P4HA1, UTP18, TBCA, SPAG1, GNA11, ARF5, RHOB, NME1, ATAD1, TNPO2, ADPGK, ANXA6, ACACA, RPN1, VPS41, PSMD2, KCMF1, RRP12, FKBP8, EIF3G, STX18, SRRM2, SUGT1, HIP1, RTN4, NUDT7, EIF3E, UBE2O, RAB4B, FXR1, KHSRP, XPO7, GSTM1, POSTN, IDI1, BAZ1B, OLA1, LMNA, TTC1, API5, MSH6, GNAI2, CPT1A, NAA20, HSPA5, HNRNPK, MAVS, NDRG1, UBL7, CWC22, ACLY, EXOC5, UBA1, TECR, INF2, ERP44, SGTA, CRK, SCOC, RAB2A, CSE1L, THOP1, FLNC, BROX, FANCI, DNMT1, NRDC, LSM3, BCAS2, CTC1, RALY, LMF2, SCYL1, TMED4, CSDE1, PDCD6, PRPF19, ACADS, SERPINE1, MCM7, VPS35, PLCG1, FKBP4, SRSF5, PLP2, LARP1, ABCB8, LIMS1, DCUN1D1, SACS, CALR, PIGU, DOCK1, PELO, CDC42BPB, H1-0, DCAKD, SUMO2, MOV10, ANXA4, WNK1, DDX47, LSM12, CASP3, AP1G1, ACOT1, INTS5, CSAD, CLIC4, CRIP2, VPS18, TMOD2, GSTP1, SRSF3, NFKB2, LMNB2, HDAC1, GMFB, ETFB, SUPT6H, ZYX, BLMH, EHBP1, CNOT1, VPS52, TDRD3, DHX9, MON2, CNOT9, USP9X, GSTO1, BPNT2, FEZ2, MRM2, MYO9B, PABPN1, SCPEP1, PCNA, TOMM22, IRGQ, RBM25, PDIA3, CHMP7, FABP5, UBR3, GPX7, HPRT1, ANO10, UQCRH, PML, DHX32, VAC14, ECPAS, AIMP2, MANF, SMC1A, BOP1, EEF2, AP1S1, PLD3, DTNA, FKBP3, PPP2R1A, PPP5C, CTSA, VPS16, NIT1, FUBP1, IPO11, MCAM, UBXN4, PGM1, USO1, PCBP1, PLPP3, SAFB2, TRIP4, ATP5MG, MCCC1, GLOD4, VPS29, GRB2, MMS19, HTR5A, ARPC4, ACTN1, CELF1, FYB1, VBP1, MOXD1, STRAP, ILK, TMOD3, DR1, CRCP, ATP5PO, WDR11, VPS51, NRBP1, TMEM259, SNRPA, PIGS, RBM39, TP53, OGFR, UCHL1, PNKP, PPM1A, ASAP2, PEX3, TIA1, VDAC1, XPOT, RWDD1, RER1, PTPA, FAF2, AFAP1, KLC2, KPNB1, RUNX1, DDX3X, UFM1, NPC2, ARL8A, G3BP1, PSME2, SPTAN1, ATP6V1F, DPP7, LAMP1, PARK7, TPPP3, PLIN3, TP53BP2, HYOU1, AHCY, PTGR2, VPS39, SRPK2, ALG3, SMARCB1, EIF3J, LMBRD1, ATG4B, COPS5, PTGR1, EIF3K, AMPD3, AP2B1, ERH, CDV3, PURB, TOP2B, CMBL, MEMO1, PCCB, SNX12, DPP9, ABHD4, SMC3, CDC73, HSPA9, CPSF7, FADD, BLVRB, PABPC1, CUL4B, ELN, SAR1B, CUL1, C6orf58, UBA3, ITPA, ADH5, ELP2, PSME1, MAP1A, IPO4, ARMC1, WDR12, FRMD8, DPY30, TIAL1, PDS5B, MTCH1
Column: mmc2.xlsx-Table_S3A-Protein
Caption: ∗∗p < 0.01, ∗∗∗p < 0.001. See also Figure S4 and Tables S2 and **S3**  Data S1. Table S3

Paper: PMC10291573
